Paper: PMC10557102
Gene lists read by software from the paper's tables and supplementary files (Rummagene). Names were converted to human gene symbols, whatever the organism studied; row order is not kept.

Column: PRP2-11-e01143.nxml--CYP_isoform
Caption: the competitive (reversible) inhibition of CYPs was tested using human liver microsomes (except for CYP2C**1**)  Inhibition of human CYP enzymes by nivasorexant in vitroIC50 (μM)CYP1A2CYP2A6CYP2B6CYP2C8CYP2C9CYP2C19CYP2D6CYP3A4
Genes (8): CYP1A2 CYP2A6 CYP2B6 CYP2C19 CYP2C8 CYP2C9 CYP2D6 CYP3A4
